Gene lists read by software from the paper's tables and supplementary files (Rummagene). Names were converted to human gene symbols, whatever the organism studied; row order is not kept.

Genes (392): ABI3BP ABLIM3 ACP3 ACTG2 ADAM12 ADAM19 ADAMTS15 ADAMTS5 ADAMTS8 ADAMTSL3 ADAMTSL4 ADIRF ADRA2A AGPAT4 AHR ANKH ANO1 ANXA3 AOPEP APCDD1L AQP9 ARHGAP24 ARHGAP26 ARHGAP42 ARHGAP6 ARSG ATP2B4 ATP8A2 ATP8B1 ATXN1 B3GALNT1 B3GALT1 BASP1 BATF3 BCAS4 BCL11B BCL2L10 BHLHE40 BMP5 CA5B CACNA1A CACNA1C CACNA2D3 CADM1 CALB2 CASK CAVIN2 CCBE1 CCKAR CCL11 CDH18 CDH2 CDH23 CDH3 CDK17 CEMIP CFH CHRDL1 CHRNA1 CHST1 CHSY3 CLCA2 CLCN5 CLEC2B CLSTN2 CLU CNGA3 CNTN4 COL12A1 COL19A1 COL21A1 COL24A1 COL8A1 CORO2B COTL1 CPED1 CPNE4 CRABP1 CRABP2 CROT CSF1 CSRP2 CTSC CXCL6 CYP3A5 CYTL1 DIO2 DIRAS3 DKK1 DOK5 DOK6 DRAM1 DRP2 DSEL DUSP10 EDIL3 EDN3 EDNRA EDNRB ENPEP ENTPD4 EPHA4 EPHB1 EPHX4 ESM1 F2RL2 FAM86B2 FAT4 FMNL3 FOXL2NB FRAS1 FST GAL GALNT14 GAP43 GAS2 GATA6 GDA GFPT2 GLDN GLIS1 GMDS GPC3 GPC5 GPCPD1 GPRC5B GPRC5C GPSM2 GRAMD1B GREM2 GUCY1A2 HAPLN1 HECW1 HECW2 HES1 HEY1 HIF3A HMCN1 HOMER2 HOXA10 HOXA11 HOXA13 HOXC10 HOXC9 HOXD10 HOXD13 HPSE2 HSDL2 HSPB6 ID1 ID3 ID4 IGFBP6 IGFBP7 IL11 IL1RN INHBA IQCJ IRAG1 ISL1 ITGA1 ITGA8 ITPRIP IVL IVNS1ABP JAM2 KCNA1 KCNA3 KCNE4 KCNJ6 KCNN4 KDM7A KDR KIF13B KLF4 KLRC3 KYNU L3MBTL3 L3MBTL4 LAMA2 LCE1F LCE2A LCE2C LCP1 LEF1 LGR4 LHX8 LMNTD1 LMOD1 LOXL2 LOXL4 LPCAT2 LRP1B LRRC32 LTBP4 LY6K LYPD1 MAB21L2 MACROH2A2 MAPK13 MBNL3 MEIS1 MFAP3 MFAP3L MGLL MID2 MIMS2 MLLT11 MMP16 MPZL3 MTCL1 MYOZ2 N4BP2 NALF1 NAP1L2 NAP1L3 NEGR1 NEO1 NLGN1 NNAT NOX4 NRN1 NTF3 OCLN OLFM2 OLFML1 OR12D2 OR2M3 OSR2 P4HA3 PALMD PAM PAX3 PCDH7 PCDHB12 PCDHB13 PCDHB14 PCDHB15 PCDHB3 PCDHB8 PCDHB9 PDE10A PDE4D PDE7B PDK3 PDZD2 PFKFB3 PGA5 PGM2L1 PGM5 PIGA PITPNC1 PLA2G4A PLA2G7 PLCB4 PLCXD3 PLD1 PLEKHA5 PLOD2 PLXNA2 PMEPA1 POSTN PPARG PRDM6 PRELP PREX1 PRKAA2 PRKAR1B PRKG2 PROX1 PTGER3 PTGER4 PTGIS PTGS2 PTPN5 PTPRU PYGL PYROXD2 RAB27B RAB38 RASSF9 RFLNB RGCC RGS2 RIPOR2 RNF122 RNF144A RNF152 RNF180 RNF182 RORA RORB RUNX2 SACK1B SALL4 SAT1 SCG2 SCN11A SDIM1 SDK1 SELENBP1 SEMA6D SERINC5 SERPINE2 SERPINI1 SERTM1 SERTM2 SESTD1 SFMBT2 SHC4 SIM1 SIPA1L2 SKIL SLC10A6 SLC12A2 SLC16A6 SLC1A2 SLC22A23 SLC22A3 SLC29A1 SLC2A13 SLC44A5 SLC46A3 SLC6A15 SLC7A11 SLC7A14 SLCO3A1 SLIT2 SLIT3 SLITRK4 SLITRK6 SMAD7 SNED1 SORBS2 SORCS2 SORCS3 SPP1 SQOR SRD5A2 ST3GAL6 ST6GAL2 ST6GALNAC3 ST6GALNAC5 ST8SIA4 STAR STC2 SVEP1 SVIP SYNJ2 SYTL5 TBX15 TBX2 TBX4 TBX5 TC2N TENM4 TENT5C TGFBI TGFBR3 THBS4 THSD7A THY1 TIMP4 TMEM117 TMEM204 TMEM244 TNFAIP6 TNFRSF10C TNFSF11 TRAP1 TREM1 TRHDE TRIM55 TRNP1 TSHZ1 TXNDC16 TXNIP UNC79 USP44 USP53 VANGL2 VCAM1 VEGFC VWCE XDH ZDHHC15 ZNF117 ZNF506 ZNF536 ZNF681 ZNF704 ZNF804A
Column: mmc2.xlsx-Sheet1-Gene
Caption: linear models demonstrated that a subset of genes were significantly differentially expressed (Figure 6G; **Table S1**)  Table S1. List of Genes from Analysis of Human SKPs Microarray as Shown in Figure 6EGenes determined to be greater than 2-fold different between human facial foreskin SKPs (i.e., greater than 1 on the log2 scale) with an adjusted p value less than 0.05 are listed

Paper: PMC4110792
